Gene lists read by software from the paper's tables and supplementary files (Rummagene). Names were converted to human gene symbols, whatever the organism studied; row order is not kept.

Genes (42): MLPH SPDEF RB1 ENO1 KRT17 BCL2L1 MYC ERBB2 LAMB3 BCL11A SLC44A4 TFF3 TFDP1 FOXC1 KRT7 HOXB3 ATOSA TTYH1 LFNG IL13RA1 CDH3 CEACAM5 GABRP CPA3 CDC7 CDK6 PLAT CD276 CKB KRT6B GDF15 SHC2 SERBP1 CCND1 BLVRA SIGIRR PUM1 KRT5 ANXA9 IL4R PCNA GZMA
Column: main.nxml-Table_3-Gene; mmc3.docx-0-Gene

Genes (68): ADM CDKN3 GRB2 CXADR NRCAM TYMS PHGDH CDC25B MRPL19 CDH2 GRB7 CAMK2B HDAC2 SOX2 BNIP3 CHI3L1 SACK1D ORC6 MAP3K12 SKP1 CDH1 HMGA1 ELF3 GRIN1 WNT7B ALDOA ANLN TTK SHMT2 FOXA1 CDK1 MCM2 MAPK10 KIFC1 CNTFR GDF15 CCNB1 PALB2 FOXM1 TOP2A CCNE1 IL20RB G6PD PSMC4 HBB RRM2 CRYAB ZIC2 PMS2 CKMT1A BIRC5 UBB NCAM1 MLPH SPP1 FOXC2 CEP55 FGFR4 TMPRSS2 POLQ CDCA5 COL2A1 E2F5 PTTG1 AGT BMP7 ERBB2 MIS18A
Column: mmc4.docx-0-Unnamed_0

Genes (308): NPR1 DCN TBC1D9 CDKN2D CD27 CCND1 VIM ROBO4 IL6R TYMP GZMB ITPR1 TCF7L1 BCL6B HOXA5 GABRP SPN CCL21 BMPR2 IL2RA AR SYTL4 LFNG MMP14 ICAM1 ITGB3 RBL2 EFNA3 DLL1 ECM2 SP1 HDC TCF4 PARP4 ELK3 SFRP4 TNFSF10 LAMA3 PIK3R5 ARID1A PLA2G2A EIF4E2 CXCL8 CD8A MIA CDK6 CCR1 BNC2 COLEC12 PSMB10 COL6A3 PAX5 OAZ1 AGTR1 TBX1 AXIN2 CXCR6 HDAC6 TIE1 MEOX2 SMAD3 IDO1 LEMD1 EDNRB IL4R ATM LTB COMP NOD2 IL6 PIM1 JAK1 GREM1 PPP2R1A CD68 CD276 RAD52 FGL2 DPT ACTR3B GAS1 ADCY9 SMC1B SFRP2 RORB GJB2 HNF1A NSD1 TFF1 LPL SFRP1 NCAPH2 BLVRA CXCL9 KIAA0040 CDKN2A TGFB1 ASPN CACNA2D1 LEF1 THBS1 ACVRL1 MMRN2 ZEB2 KAT2B IL2RB DDR2 TEK IL10RA PIK3CD HAS1 INHBA CACNG4 KDR KRT5 SRPX BBC3 NKG7 RPS6KA5 AKT3 NEIL2 CD8B TAP1 ITGAV BORCS7 SHE PDCD1LG2 FGF7 SERPINH1 COL11A1 RAC2 WNT11 HES1 LAMB3 MMP9 SOCS2 ITGB1 MMP11 GASK1B LRRC32 NFATC1 GADD45G CACNA1H OLFML2B ADAM12 RASGRF2 HGF ESR1 JAG1 DIPK2B THBS4 FSTL1 JAK2 PIK3CG ROCK2 ACTB CD19 SNAI2 DTX3 GADD45B PRKCB CFD SMURF2 EP300 CDKN1C CXCL12 FGF18 PFDN2 IL11RA PDGFRA PRKX ETV7 VCAN IL7R IGF1 MS4A2 TIGIT THBS2 HEG1 POLR2A MME CXXC5 MYCT1 CLEC14A WNT2 DDB2 MMP3 PYCARD SF3A1 TNFAIP6 SOCS1 GNLY PDGFRB RASGRP1 WNT10A MAF FZD10 FAP CACNG1 MLLT3 CACNG6 FST RUNX3 CTSW PTGER3 IKZF3 CPA3 GSK3B ALDH1A1 TNF SCUBE2 CD84 BAG1 SOX17 CXCL13 GLI3 KLRK1 TLR4 THY1 KRT14 AREG PLAT POPDC3 FZD7 WNT5B DTX1 CYBB WNT6 TWIST1 TAP2 IL12RB2 GZMM HEMK1 JAM2 ZFYVE9 JAK3 NFKBIZ PDCD1 CLEC5A KIT GZMA TWIST2 CCR2 IL3RA MED1 CAV1 FLI1 FHL1 CD34 OGN PDK4 MRE11 HDAC1 EMCN ISM1 ENPP2 CD36 TNKS2 TPSAB1 MFNG ITGB6 SCARA5 FANCF PGR HOXA9 PTEN WRN KRT6B BCL2A1 FLT3 RBL1 PRF1 MMP7 BCAS1 TGFB3 CDH5 POLD1 PSMB9 CCL5 FOXP3 JCAD BMP8A CLDN1 RORA SERPINB5 CCND2 FBN1 MAML2 CXCL10 TLE3 BCL11A PDGFB IRX1 GPX3 IGF1R MUS81 RELN BCL2 KRT17 ADD1 PPP2CB IL1B BAX MLH1 LAMC2 TGFBR2 CDC14A ERCC1
Column: mmc5.docx-0-Gene_ID

Paper: PMC12309939
